Paper: PMC11387147
Gene lists read by software from the paper's tables and supplementary files (Rummagene). Names were converted to human gene symbols, whatever the organism studied; row order is not kept.

Column: NIHMS2014440-supplement-MMC1.docx-0-Soluble_Marker_1_Hour
Genes (7): CXCL1, CXCL10, IL10, IL6, LCN2, MMP9, MPO
